Paper: PMC4657355
Source: Rummagene, which extracts columns of genes from supplementary tables. Genes are given as human symbols even where the study used another organism, and not in the table's order.

Column: 12864_2015_2174_MOESM2_ESM.xlsx-SupplementaryTable10-Associated_Gene_Name
Caption: A full list of the genes DE per tissue is contained in Additional file **2**  Contains supplementary material including Tables S3, S4, S5 and S10. (XLSX 7470 kb)
Genes (987): NTSR2, TMEM219, KRT33A, LILRA4, HYLS1, GPALPP1, KLHDC8B, SLC7A9, CCDC60, CYP39A1, CRTC1, CPNE4, DNMT3A, UPP1, KRT26, KPRP, UNC5B, PCLO, NPHS1, AKR1C4, LY6K, LYG2, SRMS, FAM184B, DRD2, STX3, MELK, DYNLT5, CCDC120, DEPTOR, PREB, SLC35D4, ZFYVE28, ZNF444, STAM, IGSF9, ARMC3, LARS2, KCNE1, PLD5, COL22A1, MCM2, KIAA1549L, F13B, PLCL1, SPATA22, CDHR2, MYPN, MXD3, HORMAD1, RTTN, CTIF, THRSP, PRRT4, GRAMD2A, TICAM1, MEP1B, MAML2, ALOX15B, POLE, RGS3, GPR180, ATP6V1H, FFAR3, AGBL3, ZNF793, SEZ6, KLHL29, CLDN23, GALNT7, MIER3, ZNF268, SPRY4, SCRT1, MTCL2, GPR158, COLGALT2, RAB25, MAP3K6, ANO4, NPPA, SLC26A8, NAPSA, PRMT2IP, ACSBG1, ATP13A4, BNIPL, ACYP2, ATG2B, GPR183, NETO2, CNGB3, EPHA6, NOX5, CACNG6, SV2C, HOXC8, CUX1, DAW1, CROCC, CCDC89, SLC9B2, VWA3A, P2RX7, PLA2G4E, TENT4A, PCDHA3, KRTAP7-1, GOLGA1, CCDC136, UBE2U, PLIN1, IGFN1, CIDEA, TRARG1, CCL11, DLX4, WDR25, TNN, GRIN2C, TMEM37, GPR4, ZNF474, SLC25A35, ZNHIT6, PDE4B, TECTB, ZNF319, SLC2A13, ANGPTL8, MSANTD3, CDHR1, SLC29A2, CX3CR1, CDK1, ATXN1L, FAM187A, BNC1, PAG1, MEN1, DLL1, ATP8B3, EPHA4, ANKRD34B, TMPRSS6, HNF4A, BCHE, ZDHHC13, TRPC4AP, PDE4C, NDP, OLFML2B, TMEM54, TESPA1, TRIM10, KIAA0825, FOXI1, MPP2, HOXA2, SULT1C3, ANKRD13C, OLAH, MGARP, MMP1, KRT35, PLEKHD1, HPDL, KRT85, FCGBP, MEGF10, ZBTB46, ADAM19, CLCN1, CLEC16A, PRKAG3, RIN1, WDR49, SLC5A10, IL38, LCAT, PPAN-P2RY11, KLRC1, WDPCP, MAPK10, GPC5, SLC52A3, AMY2B, ALDOB, MMEL1, CDNF, SGCG, FBN3, DTX2, SNX20, PLEKHH1, ACSM4, STK33, NALF2, ADORA3, SLC13A1, FAM219B, TMEM174, KCNAB3, LRRC27, AKAP1, MCCC2, SLC17A2, NME2, BHMT2, GPR18, APOBEC1, PKD2L1, STRIP2, WDCP, LRRC73, BDKRB2, COPRS, TM4SF1, MYO18B, CCL21, KLHL42, NRM, ADCY8, CNDP1, GOLGA7B, DPY19L4, MRTFA, STX16, SLC26A9, MICALL1, ZNF638, FHIP2A, LRFN5, FCRL3, TMEM64, FHIP2B, CARNS1, POPDC2, MSH4, FBXO6, GALNT8, SPMAP2, CPNE5, KCND2, DGAT2, ESPNL, CUBN, LENG9, TINAG, METTL21C, KCNG4, EVA1C, HOXB4, NKAPL, CLPB, NAPA, MFAP5, BCL10, SEC14L4, RFX1, NR3C2, NRF1, SLC29A4, JAG2, PPP1R14D, GMPS, KLHL13, RIC8B, LY6D, WRAP73, APOB, NPHP4, MMP16, CLSPN, SFTPB, CA6, PADI1, STRA6, ESR2, LRRC19, IFITM10, DNER, TMX1, BRD1, RNF175, ANKH, ZFR2, ITPK1, C8B, CDC42EP2, KRTAP9-1, EMILIN3, IFNG, NRSN1, CPT1B, TGM6, PHOSPHO1, SLC13A2, DGKI, SYT5, RYR3, DAGLA, LOXL1, PRR14, TNS4, WDR81, KIF18B, TPD52, CFAP251, SLC44A1, MAPK11, SYT3, NOBOX, CCDC88B, NCF1, BCKDHB, TRPV5, PGR, CNKSR1, AFM, CCDC198, FAAP100, TRIM9, SLC2A1, CCDC62, ARHGAP9, GLT1D1, BHMT, CDK18, THSD7A, GDF6, MTCL1, CILP, ARNT2, UQCC1, A1CF, HGF, C2orf78, H2AC11, OTOGL, MTRFR, PTCH1, ZNRF3, SHLD1, NKX2-1, GBA3, TMEM216, PAK5, NR1I2, ATP5MC3, PADI4, MC2R, CDK6, RPP38, ENTREP2, PCDH20, KIRREL2, FGFR4, RGS4, TBXAS1, IL6, GRM4, ADAMTS4, HPCA, NOS1AP, CHAC1, AGXT2, RSPH4A, TACR2, RABEP1, GCSAM, RBPMS2, UGT3A1, H4C12, FOXN1, ITPA, VIT, ANKRD63, TMEM127, LMOD2, RGS12, STAT6, MMP24, MPZL2, APBA3, MTRR, SAG, ZC3H3, MATN4, MEDAG, SCNN1B, DHDDS, LRIG1, SLFN14, KIAA2012, ERICH5, LIPN, DTNA, CFAP263, CCKAR, ATOH1, ITGB1BP1, RPL30, GSDMC, INSRR, GNG11, HSPA12B, APBA2, FUT4, ZACN, PRSS53, SCGB1A1, GALNS, SCEL, DLGAP1, KIF18A, FOXC2, SCN5A, IL18RAP, RAB1B, TRDN, DNAH9, MAS1, EPN3, PLAU, GUCY1A2, SMYD2, ANKRD40, SLC12A1, SLC10A6, MMP28, GNB5, ADAMTSL3, RAB3B, SATB2, DCTN1, LHX6, SPAG17, NWD1, AFAP1L2, H2BC11, COL7A1, FTCD, MARVELD3, FBXO24, ZNF345, EML3, ZNF628, UTP3, NAV2, LIPT1, COL18A1, HDAC10, DENND2D, ANO3, BLOC1S6, VPS37D, CASR, ABLIM2, STMN2, BMP6, GALNT2, PLA2G5, FAM167A, GCAT, CLDN8, ANKRD44, AMTN, SLC24A2, CLEC4E, MLXIPL, PTPN14, ATP2B4, ADAT1, FKBP9, MTMR3, PRELID3A, RGS9, GDF9, ANKRD11, TRH, PDC, PLPP6, TEX11, SERTAD2, ARHGAP44, TM6SF2, NEMF, MAPK15, CENPO, EGR2, BMAL2, SLC12A4, PACRGL, ZNF687, SNX29, PLA2G4F, AP1M2, TBC1D2, ADAM23, HMGCS2, SOX4, PTGIS, TMEM266, SLC22A1, PRSS35, BBOX1, RNF180, TMEM150B, DOK4, OR2AE1, FCRL5, MEI1, USP54, DLEC1, BSND, PXMP4, CELSR3, TINAGL1, PKNOX2, GALNT17, SCG3, TSEN34, NKPD1, SHISAL1, TREM1, MS4A3, ESYT3, KCNB2, COL2A1, SULT1E1, INSYN2B, BICDL2, HAPLN1, ITGBL1, GML, THEM6, FKBP1A, FLACC1, PNLIP, FAM216B, TMEM52B, STEAP2, ZBTB7A, RFNG, BTBD17, E2F1, SH2B2, SIN3A, SEMA5B, DCDC1, LYPD5, LRATD1, STK39, FSD1L, MYO16, RFXAP, UNC13D, FMO1, LAMP5, SPTA1, NHS, TMEM132B, MED8, MDH1B, SYNGAP1, STAC3, SPEF2, RTN3, RPS3A, USF3, RASSF6, MYH14, EXOC3L2, TRIM35, BRF1, MZF1, ADAM12, GPR162, SLC6A4, POLM, GRIK3, MYO9B, ALDH3B2, KCND3, MTLN, SDK2, PTPRQ, KCP, CYP3A5, FLG2, CSF3, RAD9B, CORIN, PGLYRP1, EFNA5, SPATA18, ME1, BPIFA1, SLC23A3, CDK13, FMO3, IQGAP3, EXO1, AZI2, HNRNPL, VPS11, HTR4, ARRB1, PCDHA5, SLC9C1, RNF220, CATSPERE, RBFOX3, GSDME, HRG, C1orf87, RNF141, INHBE, LRRC10B, LIPK, TCHHL1, GPR52, PLA2G1B, EFHB, PDXP, THNSL1, ABCC6, MAP1S, ZNF2, PTCH2, BCO1, ZNF483, SLC6A2, CLEC1B, HOGA1, MCTP1, KCNAB2, PNMT, SH3RF1, INA, ARHGEF33, TFF1, CYB5R5, DCBLD2, EPHA2, TMEM182, NEURL2, XRRA1, C1orf167, ALDH1B1, EIF2D, CFAP221, CBX3, RBP2, CLDN16, SHANK1, ADGRA1, TTLL10, GRIN2B, NDST4, UNC80, DPF1, TANGO2, HSD17B6, TBC1D30, TBX20, ARMH1, TRIL, DSG1, DLX3, AURKA, SUN3, SOWAHB, RBBP9, ABCG8, TNFRSF18, PAFAH2, MKX, B3GNT4, P2RX6, CACNA1I, GJC3, SLC5A11, STK32C, FSD2, ENO2, TSPAN12, SLC9A4, C4BPB, COX18, CRKL, CLRN3, DHODH, LRRC45, TAGAP, NEMP1, PI3, CDS1, HSP90B1, ANLN, CAMK2G, SEPTIN8, GCNT3, ZSCAN20, RAPGEF5, PCSK1N, ATP12A, FZD1, SLC16A4, CGREF1, FAM170A, TMEM81, BROX, GABRA5, ASB4, RHOD, GCNT7, HS3ST5, FAAP20, IMPG2, RBPJL, CLOCK, HSPA1L, STAP2, FCER2, SLC13A3, SLFNL1, MRM3, PARM1, CEP55, DYDC1, FIGN, FBXL17, CCDC71, LHX8, PPM1E, CNTNAP5, ACACB, TMPRSS7, CIC, FAM151A, SCN2A, ZHX2, SUMO1, GGA2, PLBD1, EXD2, LRRC17, FUT1, TRIM45, FBXO39, IL36R, TPRG1, AP3M2, SLC35B4, HKDC1, CANT1, CPNE6, ASF1B, OMA1, PODXL2, DNAH3, SLC17A8, FRMPD2, GRIK5, POFUT1, TIGIT, TFR2, SCN1A, POLR3E, PTGS2, PPP1R16A, HIF1AN, ZNF891, ANKRD37, ARID1B, MKRN2OS, NHLRC3, SGMS1, CNTN1, IL31RA, SLC6A17, FBLN7, NUMBL, P4HTM, UNC5A, MAK, ARSL, DNAI2, GNL1, TCP11, LIG1, DEUP1, SMPD3, STYK1, PROKR2, OLFM4, POU2F1, ASNS, NINJ2, SERPINB2, PGBD5, CDH10, ARHGAP32, ACOD1, RALYL, COX14, SCGB3A2, MUSK, LRRC10, AQP4, SOCS3, TMEM71, CST7, MEGF11, TEC, INHBC, AMPH, TMEM150A, LOXL2, TSEN54, ACTC1, PCDH7, FCRL6, RIMS1, RPF1, ARHGEF19, ZNF462, ERICH3, ANKRD53, ZNF169, RGS13, SCNN1G, PDE6C, SLC11A2, CLNS1A, GATA6, TNFRSF6B, ADCYAP1R1, CLNK, KCNJ5, SLC30A2, PLA2G2A, UMOD, CEP126, ERICH6, TNR, PLEKHA6, CFAP52, GLTPD2, ITIH3, ZNF7, CSRP3, TACSTD2, ABCA13, DPPA3, NRAP, BORCS5, ABI3, LGALS12, CRB2, BSDC1, STS, TSPAN5, PGLYRP2, ARHGEF28, PRKG1, CEP70, ABCC11, CHRND, COXFA4, FBXO31, TRIM63, MS4A2, TICRR, HSPA12A, WDR72, PLSCR4, CCL8, ADAMTS8, SLC24A4, ADAMDEC1, TM4SF20, TUBG1, FSD1, IL5RA, CACNG1, CAMK1G, SLC44A4, NARS2, REC8, ASB15, SYNPO2L, PKP1, PLXNA2, LAG3, SPTLC3, SP6, CIP2A, BCAT1, ZBP1, MYLK3, DRAXIN, SFTA2, TRPM3, MNT, DNHD1, ZMYND11, PTPRN2, CIT, CALHM4, BTNL9, IQCB1, SYK, GINS4, IRS1, RAD9A, TNFRSF9, CD19, INAVA, PIPOX, GPRIN1, NAA60, FAM163A, CBLN2, MNS1, KIF1A, BTG2, NTRK2, TMEM92, TIMM17A, FBXO33, TGFB3, BPIFB1, SRD5A3, SERPINA11, SIM2, RADIL, SYNDIG1L, DQX1, PHLPP1, DNAH10, UBE2E2, GPR137C, TFAP2E, CFAP46, CSDC2, NUDT11, NEUROD6, DCDC2, NKX2-3, KCNMB1, IL21R, ACOT9, PCBP3, ATAD1, ANKRD34C, ACTR8, C12orf60, IL17F, RDH10, MAP3K19, SLC18A1, TLNRD1, TONSL, DSC3, HSPA4L, ELOVL2, IGFL1, FAM8A1, CDSN, GGT7, DNAAF1, CCDC171, S1PR2, DEFB119, F2RL2, GALR3, NUAK2, PCNX3, TLCD2, DEPDC1, JAKMIP3, EXTL3, APIP, PLRG1

Column: 12864_2015_2174_MOESM1_ESM.docx-10-Gene_Name
Caption: for the proportion of genes showing ASE in at least one tissue (Additional file **1**)  Contains supplementary material including Figures S1 - S7, as well as Tables S1, S2, S6 - S9, S11 - S15. (DOCX 7147 kb)
Genes (9): RTL1, NLRP2, ATP10A, NAP1L5, GRB10, RB1, DLX5, PPP1R9A, SLC22A3
